Paper: PMC5838110
Source: Rummagene, which extracts columns of genes from supplementary tables. Genes are given as human symbols even where the study used another organism, and not in the table's order.

Column: 41598_2018_21889_MOESM1_ESM.xlsx-S8_Public_Data_Gene_List-Table_S08_Public_Data_Overlap_Gene_List
Caption: of gene expression changes that occur in IPF-F and normal-F. The IPF List (Table **S1**)  Supplmentary Information
Genes (653): CDH13 DLL4 PINK1 CD19 PCTP APCDD1 PCOLCE2 JCAD ABCC6 ABCA3 NEBL COL18A1 FNDC1 BHLHE22 SECISBP2L UGT1A3 CCL13 PDLIM4 PALM2AKAP2 GJB2 CDCA7 SLC39A6 PKIB SUSD4 CDH3 SNCAIP MS4A1 PRKCD SH2D3C ACTG2 SPRY4 NOTCH4 PSD3 MET CRACD CDH19 PCDH7 MUC5B CTSK ST6GALNAC5 THRA TRPS1 CARD11 TMEM45A RDX PALS1 AOC3 LRATD2 CFI CD200 DES PTGES SFRP4 RARRES1 CLIC5 IL1RN TUFT1 SFRP1 ADAMTSL3 FCRL5 APOBEC3C CD1A CLCN4 AGTPBP1 BDNF LAMC3 STARD13 NDRG4 TNIP3 RRAS PYM1 CLEC1A NEDD4L TBX5 CFH TNFRSF17 SHE MAP4K2 CNN1 SACK1B TUBB2A SYTL2 CARHSP1 TAOK2 VAMP5 PAX9 HECW2 COLEC11 MMP11 ABCA12 KRT5 GIMAP1 EXOC3L1 MFAP3L SCG5 DNM2 CXCL13 COL24A1 SNAP25 ZBTB16 ENC1 RAB32 PTHLH HYAL1 COMP POU2AF1 WNT10A BCL11B PDE1A SUSD2 AOX1 EFR3B IGF1 LXN TMEM106C UGT1A8 DIPK1A SMAD6 UGT1A7 ITSN2 CLIC3 CDKN2A ADAMTS16 COX4I2 FBLN5 EMCN GOLGA1 CAV1 AMPD1 PMM1 PARD3 SLC11A1 GIMAP5 TSPAN11 LRRC32 SMO GPM6A GPR87 APOBEC3H HEY1 NFATC2 UGCG EFNA5 BMAL2 TMEM154 TNS3 SEL1L3 APOD CPXM2 B3GALNT1 HMGCS1 SLIT2 GCOM1 CD248 DOCK4 FSTL3 CRABP2 EYA2 ACAN SEMA3C IGDCC4 PDIA4 ROBO1 ITGB8 PTGFRN HELB IGFBPL1 ENPP3 ALKAL1 WNT7A BCHE PLA1A ADAM23 TMEM100 GLT8D2 ADRB1 IGSF9 FUT2 CALCRL S1PR1 ID1 PDK1 FNDC4 STEAP1 LTBP1 PKNOX2 COL10A1 BAIAP2 DIO2 LMTK2 ENG PCDH1 TRIM36 EFNB1 TRIM29 PPP4R4 TNFSF13B ZXDC CHRM3 SCN7A FDPS NFATC1 RNASE2 MX2 SGCG SLC4A7 OGN HSH2D IMPA2 VTCN1 CXCL14 CYTL1 DAPP1 IRAG1 CLDN5 CDH5 ACTN1 SLC6A4 SLC6A1 IL13RA2 MFAP2 PLAG1 USP44 MZB1 MAN2C1 MOXD1 IGFBP2 SEMA5A PAMR1 ANXA3 FXYD6-FXYD2 CTNNBIP1 LEF1 CA2 STX3 UGT1A6 ABHD12B UGT1A1 PPFIBP1 SKAP1 TXNRD1 ARID5B SYCP2L CXCL12 PTPRB CA4 MTSS1 FMO1 TENT5C RAP1GAP CXCL6 MVB12B PDLIM3 PCDH12 SSPN CPXM1 FZD5 MYZAP SPOCK2 PLXDC1 CCNB1IP1 MAGED4B AGER GPR146 NECAB1 TRPV4 FAM153A COL14A1 LIMS2 CHEK1 KDR LRRN3 DAPK1 SLC2A1 MEOX1 MMP13 ANKS1A IKZF2 WFDC2 HYAL2 BEND7 CASQ1 FUT8 VIP EDNRB FUT1 SPRYD7 TNNC1 DUSP4 OTULINL LAX1 DHCR24 VAT1L ZNF385D TOX2 FGFBP2 NKD1 P3H2 CCDC80 EZH1 TMED1 FKBP11 DOCK9 HRH1 SCAI TMEM98 ANTXR1 MGST1 PXMP4 DLC1 ASB2 WFS1 CACNA2D3 SMAD7 ITGB4 ARHGEF10 STXBP6 CAV2 CD27 NCOA3 ESYT3 SLAMF7 CCL19 SERPINB5 COL15A1 KANK3 MMP1 ARRB1 CTLA4 EPHB2 SYN2 ZMAT3 FXYD6 INPP5K ASRGL1 PLAU TMEM156 GBA2 VIPR1 ESAM DSC3 ALDH1B1 CR2 ROR1 CPNE5 EMB MAP2 EPAS1 OSGIN2 ADRB2 LMTK1 ADRA2A CROT MXRA5 PTPN21 COCH SIDT1 PROM2 TNC BDKRB2 SEMA3B LY9 TMEM204 SP140 CCDC68 C2 ANKRD36B RGS2 SFRP2 EGFL6 TNS1 CADPS CD38 CD79A CAPN13 CCND2 DOK5 AARS1 TMEM87A DERL3 SEC11C VEGFA PLCH2 NTN1 ATP1B1 HLA-DOB SACS PRX F8 CTHRC1 NFIA DUSP8 MYOM1 NR1D1 KCNMA1 CBS ENTPD7 VLDLR DIO3 DOK4 BOC SRGAP2B ACAT2 ECHDC3 EMP2 TMPRSS4 ACVRL1 CCR7 SRGAP2 DAPK2 FAM167A CCL11 MDK FERMT1 RAPGEF5 CES1 HGF STEAP3 GPR4 KL BPIFB1 DCLK1 CASP3 SOX13 PLA2G7 PARD6B ZBP1 RAB27B NINJ1 QKI INTS3 SYT15 GPX7 CRLF1 SYNPO2 RHBDL2 PRELP GPC3 SESTD1 PAM TRAF5 CAVIN2 PDK4 CD28 LRRC4C TTC39C BLVRB KCNN4 IGFBP4 UGT1A10 SPP1 EPB41L5 TWIST1 CLDN1 KRT23 SERPINB13 NHEJ1 RAB17 PPL CNOT8 PLLP SLC1A1 INPP5D PLCE1 ARHGEF26 GPD1L CFB MACF1 IGLL5 FCMR FHL2 CATSPERB CGN CLDN22 ASPN PLXNA4 FBLN2 MMP16 TP63 RHOH LLGL2 SERPINF1 SSTR2 MATN3 THY1 MS4A15 DGKA FITM2 RXFP1 PDZD2 ARHGAP29 NBEAL2 WWC2 MUC4 PPP2R5A TPBG HPS3 PDE7B SLC29A3 INMT BNC2 ARHGAP31 AGTR1 GABBR2 SYNJ2 UGT1A4 DENND3 SULF1 EPHA3 DKK2 MMP7 FAT1 GRK5 CRYM NRGN RIMKLA RASSF7 ZNF436 ST8SIA4 SPTBN1 PAPPA ALDH1A3 DNAJC12 CGNL1 CLCA2 TTYH1 AK4 NOVA2 CKAP2 PODNL1 BMP4 REPS2 HSD17B6 MPP3 CNTN6 RASGRP1 DRD5 MGLL SPOCK1 IL17RE TNFRSF21 LIFR TSPAN13 GSDME ITGA11 NEDD9 LRRN1 SEMA6A DZIP1 TRIM2 KIAA0408 CBLN4 GLB1L3 ATP8B4 HAPLN3 PSCA HIF1A BIRC3 PTPRZ1 CDO1 HHIP RBP5 PFKP RNF182 TDO2 LILRA1 FLNC ACAT1 LGI2 JPH1 COL6A3 OCLN SLC19A3 CD36 SLC28A3 PLA2G2A IL24 CHI3L2 CHRDL2 BACE2 CYP51A1 SREBF1 ZNF215 TXNIP LSS GCNT3 TEK ITM2C IL2RA GM2A S100A2 TNS4 BMP2 ZNF267 GORASP1 SACK1A HHLA2 IRF4 GIMAP1-GIMAP5 SLCO1B3 TSPAN12 VEPH1 CSF3R SLC27A3 LCN2 THBS2 LRIG3 COL5A2 SSR4 SLCO1A2 SLC4A11 UGT1A9 SMOC2 FAM174B THBS4 ROBO4 ABCB6 ESR2 MYLIP RBP2 TGFB3 BCL11A SLAIN1 KCNK3 SERINC2 GREM2 GALNT6 LAMA3 SLN CP STARD8 PCYOX1 SCARA3 JAM3 PNOC VSNL1 SORCS2 CALCOCO2 CH25H AQP5 DPYSL3 POSTN MTCL3 ITLN2 SERPIND1 ADAMTS14 PGM2L1 PAPSS2 CRTAC1 SLC27A2 HOPX ROR2 SLCO2A1

Column: 41598_2018_21889_MOESM1_ESM.xlsx-S13_Primer_Sequences_and_FC-Unnamed_1
Caption: of gene expression changes that occur in IPF-F and normal-F. The IPF List (Table **S1**)  Supplmentary Information
Genes (13): CD40 WNT5A IL1R2 SFRP1 AQP3 SPP1 TRAF1 TNFRSF11B TNFAIP3 CXCR4 WNT5B HIF1A CXCL14

Column: 41598_2018_Article_21889.nxml--Gene_Symbol
Caption: by the promotion of markers typically associated with fibroblast activation such as ACTA2, CTGF, FGFR**1**  Fold Change in Select Genes Associated with Myofibroblast SubpopulationsACTA2PPARGTHY-1FSP1CTGFTGFBR1COL1A1SC1FGFR1
Genes (6): FGFR1 ACTA2 PPARG CCN2 TGFBR1 COL1A1
